Source: Rummagene, which extracts columns of genes from supplementary tables. Genes are given as human symbols even where the study used another organism, and not in the table's order.

Genes (23): SKIC8, BAG3, RRAD, HAVCR2, POU1F1, TECR, TEAD2, PLK2, DNAJA4, H2AX, CCDC85B, CD160, NDC1, ID2, RNH1, NRARP, LY6E, GPA33, MCUR1, EIF3C, CA13, DLL4, RASD1
Column: main.nxml--Gene_Symbol
Caption: the genes involved in cellular senescence among the genes induced by PMA (Figure 2E, **Table 1**)  List of Genes Common Between Those Up-Regulated on PMA Treatment and Those Down-Regulated on Subsequent H2 AdministrationCA13LY6EDLL4MIR6514TEAD2RNH1NDC1NRARPDNAJA4CD160EIF3CRASD1GPA33MCUR1RRADWDR61HAVCR2H2AFXID2TECRSNHG1BAG3POU1F1PLK2CCDC85B

Paper: PMC8897170
